Paper: PMC9900584
Gene lists read by software from the paper's tables and supplementary files (Rummagene). Names were converted to human gene symbols, whatever the organism studied; row order is not kept.

Column: sfac236_supplemental_file.docx-1-Pathogenic_Variants
Caption: (44.4%) were novel (Table 2). Conservation analysis of the detected variants is presented in (**Supplementary Table 2**)  Click here for additional data file
Genes (7): COL4A1, COL4A5, IFT122, IFT140, NPHP4, PKD1, PKD2
